Paper: PMC11947702
Gene lists read by software from the paper's tables and supplementary files (Rummagene). Names were converted to human gene symbols, whatever the organism studied; row order is not kept.

Column: main.nxml-Table_1-Genotype
Genes (7): CTSH, GLIS3, FUT2, SLC30A8, CD226, CENPW, IL2

Column: mmc1.docx-1-
Genes (15): UBASH3A, BAD, SLC30A8, IL18RAP, CD226, TCF7L2, CENPW, NRP1, IFIH1, BACH2, FUT2, CTSH, IL2, GLIS3, GSDMA

Column: mmc1.docx-2-Unnamed_0
Genes (8): BAD, CENPW, CTSH, FUT2, CD226, IFIH1, BACH2, GLIS3
